Gene lists read by software from the paper's tables and supplementary files (Rummagene). Names were converted to human gene symbols, whatever the organism studied; row order is not kept.

Genes (20): RRM2, BID, PRKAA2, DPP4, NQO1, AKR1C1, PLIN4, NCF2, CYBB, CDO1, ENPP2, VLDLR, IL6, ANGPTL7, TF, SLC2A3, HMOX1, PSAT1, ALOX5, CAPG
Column: fcvm-09-916841.nxml--Unnamed_0
Caption: co-DEGs, termed ferroptosis DEGs (Figure 1C), which contained 12 upregulated and nine downregulated genes (**Table 1**)  Ferroptosis DEGs including 12 upregulated and 9 downregulated genes in CAVDHMOX1RRM2SLC2A3DPP4IL-6ENPP2ALOX5CAPGBIDCYBBNCF2HIF-1αNQO1AKR1C1PSAT1PLIN4CDO1VLDLRPRKAA2TFANGPTL7

Genes (21): VLDLR, BID, DPP4, NCF2, PLIN4, CYBB, ENPP2, PSAT1, HMOX1, GAPDH, CAPG, PRKAA2, CDO1, ANGPTL7, TF, NQO1, SLC2A3, ALOX5, AKR1C1, IL6, RRM2
Column: Table_1.DOCX-0-Gene_name
Caption: followed by 40 cycles of 95°C for 5 s and 60°C for 30 s. **Supplementary Table 1**  Specific primers of the ferroptosis DEGs used for qRT-PCR  Click here for additional data file

Paper: PMC9395208
